Paper: PMC12220944
Gene lists read by software from the paper's tables and supplementary files (Rummagene). Names were converted to human gene symbols, whatever the organism studied; row order is not kept.

Column: jciinsight-10-182242-s017.xlsx-Figure_3C-Females; jciinsight-10-182242-s017.xlsx-Figure_3D-Males
Genes (9): IL10, IL22, CD8A, IL4, TNF, CD4, IL5, IL6, NCAM1
